Source: Rummagene, which extracts columns of genes from supplementary tables. Genes are given as human symbols even where the study used another organism, and not in the table's order.

Genes (8): CCL11, CCL25, CD6, CXCL10, CXCL11, MMP1, OSM, VEGFA
Column: 13148_2024_1802_MOESM5_ESM.xlsx-Supplementary_Table_4-Comparison_of_Gadd_episcores_and_Xu_GRS_models_of_protein_abundance_in_the_Age_9_individuals_in_the_ALSPAC_cohort; 13148_2024_1802_MOESM5_ESM.xlsx-Supplementary_Table_5-Comparison_of_Gadd_episcores_and_Xu_GRS_models_of_protein_abundance_in_the_Age_24_individuals_in_the_ALSPAC_cohort; 13148_2024_1802_MOESM5_ESM.xlsx-Supplementary_Table_6-Comparison_of_Gadd_episcores_and_Xu_GRS_models_of_protein_abundance_in_the_middle_aged_individuals_in_the_ALSPAC_cohort

Genes (80): ADA, ARTN, AXIN1, CASP8, CCL11, CCL19, CCL2, CCL20, CCL23, CCL25, CCL28, CCL3, CCL4, CCL7, CD244, CD274, CD40, CD5, CD6, CD8A, CDCP1, CSF1, CST5, CX3CL1, CXCL1, CXCL10, CXCL11, CXCL5, CXCL6, CXCL8, CXCL9, FGF19, FGF21, FGF23, FGF5, GDNF, HGF, IL10, IL10RA, IL10RB, IL12B, IL13, IL15RA, IL17A, IL17C, IL18, IL18R1, IL2, IL20, IL20RA, IL22RA1, IL24, IL2RB, IL33, IL4, IL5, IL6, IL7, KITLG, LIF, LIFR, LTA, MMP1, MMP10, NRTN, OSM, S100A12, SIRT2, SLAMF1, STAMBP, SULT1A1, TNF, TNFRSF11B, TNFRSF9, TNFSF10, TNFSF11, TNFSF12, TNFSF14, TSLP, VEGFA
Column: 13148_2024_1802_MOESM5_ESM.xlsx-Supplementary_Table_7-Transferability_of_age_9_ALSPAC_episcores_into_ages_24_and_middle_age; 13148_2024_1802_MOESM5_ESM.xlsx-Supplementary_Table_8-Transferability_of_age_24_ALSPAC_episcores_into_ages_9_and_middle_age

Genes (81): ADA, ARTN, AXIN1, CASP8, CCL11, CCL19, CCL2, CCL20, CCL23, CCL25, CCL28, CCL3, CCL4, CCL7, CD244, CD274, CD40, CD5, CD6, CD8A, CDCP1, CSF1, CST5, CX3CL1, CXCL1, CXCL10, CXCL11, CXCL5, CXCL6, CXCL8, CXCL9, DNER, FGF19, FGF21, FGF23, FGF5, GDNF, HGF, IL10, IL10RA, IL10RB, IL12B, IL13, IL15RA, IL17A, IL17C, IL18, IL18R1, IL2, IL20, IL20RA, IL22RA1, IL24, IL2RB, IL33, IL4, IL5, IL6, IL7, KITLG, LIF, LIFR, LTA, MMP1, MMP10, NRTN, OSM, S100A12, SIRT2, SLAMF1, STAMBP, SULT1A1, TNF, TNFRSF11B, TNFRSF9, TNFSF10, TNFSF11, TNFSF12, TNFSF14, TSLP, VEGFA
Column: 13148_2024_1802_MOESM5_ESM.xlsx-Supplementary_Table_9-Transferability_of_middle_age_ALSPAC_episcores_into_ages_9_and_24

Genes (11): ADA, CCL23, CXCL9, IL18R1, IL2, IL2RB, IL5, IL6, LIF, LIFR, MMP10
Column: 13148_2024_1802_MOESM5_ESM.xlsx-Supplementary_Table_10-Comparison_of_ALSPAC_episcores_and_Xu_GRS_models_of_protein_abundance_in_the_age_9_individuals_in_the_ALSPAC_cohort

Genes (20): ADA, AXIN1, CCL11, CCL19, CCL25, CD6, CDCP1, CSF1, CXCL10, CXCL11, CXCL9, FGF21, FGF5, IL10, IL17A, IL18R1, IL6, OSM, SLAMF1, TNFSF14
Column: 13148_2024_1802_MOESM5_ESM.xlsx-Supplementary_Table_11-Comparison_of_ALSPAC_episcores_and_Xu_GRS_models_of_protein_abundance_in_the_age_24_individuals_in_the_ALSPAC_cohort

Genes (12): CCL11, CCL19, CCL20, CD6, CXCL10, CXCL11, CXCL9, IL18R1, IL6, MMP1, MMP10, OSM
Column: 13148_2024_1802_MOESM5_ESM.xlsx-Supplementary_Table_12-Comparison_of_ALSPAC_episcores_and_Xu_GRS_models_of_protein_abundance_in_the_middle_age_individuals_in_the_ALSPAC_cohort

Paper: PMC11663311
